Source: Rummagene, which extracts columns of genes from supplementary tables. Genes are given as human symbols even where the study used another organism, and not in the table's order.

Genes (150): AARS1, AATF, ABCF1, AGGF1, AKAP1, AKAP8L, APOBEC3C, AQR, BCCIP, BCLAF1, BUD13, CDC40, CPEB4, CPSF6, CSTF2, CSTF2T, DDX21, DDX24, DDX3X, DDX42, DDX51, DDX52, DDX55, DDX59, DDX6, DGCR8, DHX30, DKC1, DROSHA, EFTUD2, EIF3D, EIF3G, EIF3H, EIF4G2, EWSR1, EXOSC5, FAM120A, FASTKD2, FASTKD4, FKBP4, FMR1, FTO, FUBP3, FUS, FXR1, FXR2, G3BP1, GEMIN5, GNL3, GPKOW, GRSF1, GRWD1, GTF2F1, HLTF, HNRNPA1, HNRNPC, HNRNPK, HNRNPL, HNRNPM, HNRNPU, HNRNPUL1, IGF2BP1, IGF2BP2, IGF2BP3, ILF3, KHDRBS1, KHSRP, LARP4, LARP7, LIN28B, LSM11, MATR3, METAP2, MTPAP, NCBP2, NIP7, NIPBL, NKRF, NOL12, NOLC1, NONO, NPM1, NSUN2, PABPC4, PABPN1, PCBP1, PCBP2, PHF6, POLR2G, PPIG, PPIL4, PRPF4, PRPF8, PTBP1, PUM1, PUM2, PUS1, QKI, RBFOX2, RBM15, RBM22, RBM5, RO60, RPS11, RPS3, SAFB, SAFB2, SBDS, SDAD1, SERBP1, SF3A3, SF3B1, SF3B4, SFPQ, SLBP, SLTM, SMNDC1, SND1, SRSF1, SRSF7, SRSF9, SSB, STAU2, SUB1, SUGP2, SUPV3L1, TAF15, TARDBP, TIA1, TIAL1, TRA2A, U2AF1, U2AF2, UCHL5, UPF1, UTP18, UTP3, WDR3, WDR43, WRN, XPO5, XRCC6, XRN2, YBX3, YWHAG, ZC3H11A, ZC3H8, ZNF622, ZNF800, ZRANB2
Column: 13059_2020_1982_MOESM1_ESM.xlsx-eCLIP-RBP; 13059_2020_1982_MOESM2_ESM.xlsx-Sheet_1-RBP_name
Caption: The eCLIP methodology enabled highly efficient identification of RBP binding sites [**1**]  Additional file 1: Table S1. Accession identifiers for eCLIP datasets used in the manuscript

Genes (147): AARS1, ABCF1, AGGF1, AKAP1, AKAP8L, APOBEC3C, AQR, BCCIP, BCLAF1, BUD13, CDC40, CPEB4, CPSF6, CSTF2, CSTF2T, DDX21, DDX24, DDX3X, DDX42, DDX51, DDX55, DDX59, DDX6, DGCR8, DHX30, DKC1, DROSHA, EFTUD2, EIF3D, EIF3G, EIF3H, EIF4G2, EWSR1, EXOSC5, FAM120A, FASTKD2, FASTKD4, FKBP4, FMR1, FTO, FUBP3, FUS, FXR1, FXR2, G3BP1, GEMIN5, GNL3, GPKOW, GRSF1, GRWD1, GTF2F1, HLTF, HNRNPA1, HNRNPC, HNRNPK, HNRNPL, HNRNPM, HNRNPU, HNRNPUL1, IGF2BP1, IGF2BP2, IGF2BP3, ILF3, KHDRBS1, KHSRP, LARP4, LARP7, LIN28B, LSM11, MATR3, METAP2, MTPAP, NCBP2, NIP7, NIPBL, NKRF, NOLC1, NONO, NPM1, NSUN2, PABPC4, PABPN1, PCBP1, PCBP2, PHF6, POLR2G, PPIG, PPIL4, PRPF4, PRPF8, PTBP1, PUM1, PUM2, PUS1, QKI, RBFOX2, RBM15, RBM22, RBM5, RO60, RPS11, RPS3, SAFB, SAFB2, SBDS, SDAD1, SERBP1, SF3A3, SF3B1, SF3B4, SFPQ, SLBP, SLTM, SMNDC1, SND1, SRSF1, SRSF7, SRSF9, SSB, STAU2, SUB1, SUGP2, SUPV3L1, TAF15, TARDBP, TIA1, TIAL1, TRA2A, U2AF1, U2AF2, UCHL5, UPF1, UTP18, UTP3, WDR3, WDR43, WRN, XPO5, XRCC6, XRN2, YBX3, YWHAG, ZC3H11A, ZC3H8, ZNF622, ZNF800, ZRANB2
Column: 13059_2020_1982_MOESM2_ESM.xlsx-Sheet_1-GeneID
Caption: RNA binding protein targets profiled in the same cell types using a standardized workflow [**2**]  Additional file 2: Table S2. RNA binding protein function annotations, localization patterns, and predicted RNA binding domains

Paper: PMC7137325
